Paper: PMC9877231
Source: Rummagene, which extracts columns of genes from supplementary tables. Genes are given as human symbols even where the study used another organism, and not in the table's order.

Column: DataSheet1.docx-3-GeneName
Caption: Click here for additional data file
Genes (85): ABHD2, ACLY, ADM2, AMH, ANGPT2, APOA1, ARHGAP24, ARHGEF28, ASZ1, ATOH8, BLK, BRDT, C1QTNF12, CAMK2G, CAND1, CDO1, CSPG5, DDR2, DGKQ, DHCR24, DHCR7, EDN1, EIF2AK4, ERG, ESRRB, ETV4, ETV6, EXT2, FBN1, FDFT1, FGF2, FHL1, FKBP6, FLT1, FNDC5, FSTL1, GADD45B, HEMGN, HIP1, HMGCS1, HOPX, HSD17B7, HSPG2, HTATIP2, IDI1, INHA, INSIG1, INSIG2, JUND, LGALS3, LYN, MDK, MEF2A, METRNL, MGP, MVD, NELL1, NIBAN2, NOTCH1, NR2F2, NR5A1, NSDHL, NXN, OSGIN1, PAQR7, PPARA, PPDPF, PTHLH, PTPN6, RLN3, SDC1, SEPTIN7, SFRP2, SOX11, SPI1, STC1, SUV39H2, TAF8, TESC, TLL1, TNFAIP2, TTR, TWSG1, UHRF2, VDR

Column: DataSheet1.docx-4-GeneName
Caption: Click here for additional data file
Genes (35): ACSL3, ALAS1, AQP1, ARG2, ATP1A1, BHMT, CLDN1, CLTA, COTL1, CTSA, DAB2, DHCR24, DIO3, FDX2, FGL2, HMGCS1, HSD3B1, IQGAP2, LHFPL5, MAN1A2, MMP10, MPPED2, MRPS6, NEFL, NELL2, NPC2, PDXK, PGS1, PLBD1, PLTP, RDH12, SLC25A48, STC1, UMOD, ZP3

Column: DataSheet1.docx-5-GeneName
Caption: Click here for additional data file
Genes (48): ACKR4, ACTA1, ACTG2, ANXA1, ANXA2, APOA1, CALD1, CCDC80, CD9, CHN2, COL1A1, COL1A2, COL3A1, COL4A2, COL5A1, COL5A2, COL8A1, CTSD, CTSK, DCN, EFEMP1, FABP7, FBLN1, FTH1, FZD1, HSPA2, IFI30, KRT7, LGALS1, LIPA, LSP1, LY6E, MDK, MGP, MMP2, MYH10, MYH9, MYLK, NR2F2, NRP2, PDPN, PLOD2, S100A10, SOD3, SPON1, TAGLN, TGM2, TPM1
